Paper: PMC13634617
Gene lists read by software from the paper's tables and supplementary files (Rummagene). Names were converted to human gene symbols, whatever the organism studied; row order is not kept.

Column: v1.xml-TABLE_1-Gene
Genes (41): MYO9A, COL4A5, NUP160, KANK2, INF2, CRB2, TBC1D8B, TRPC6, NUP107, COL4A3, APOL1, MAGI2, EHD1, NPHS2, AP2B1, SMAD2, COQ8B, CD2AP, EXOC4, PDSS1, ACTN4, ARHGAP32, MFN2, FAT1, MTX2, DAAM2, NPHS1, EXOC5, NOS1AP, COL4A4, CD151, OCRL, WT1, TRIM8, EPB41L5, NUP93, LMX1B, PICALM, NUP133, NDUFS4, LAMB2

Column: v1.xml-TABLE_2-Gene
Genes (16): NUP107, DAAM2, MTX2, ARHGAP32, TBC1D8B, CRB2, COQ8B, CD2AP, NUP160, NUP133, KANK2, TRIM8, CD151, NOS1AP, MYO9A, FAT1
